Paper: PMC4387485
Source: Rummagene, which extracts columns of genes from supplementary tables. Genes are given as human symbols even where the study used another organism, and not in the table's order.

Column: jcn-11-183-s003.pdf-0-Unnamed_0
Caption: affected and 1 unaffected family members, we found that 15 functionally significant cosegregated variants (**Supplementary Table 3**)
Genes (15): PTX4 C10orf71 TCF7 ZNF408 NALF1 CGNL1 TIPE3 SLX9 RIN3 PCDHGA4 MAN2C1 GPSM1 IGSF5 AP4E1 COL6A1
